Paper: PMC10806290
Source: Rummagene, which extracts columns of genes from supplementary tables. Genes are given as human symbols even where the study used another organism, and not in the table's order.

Column: main.nxml-Table_1-Abbreviation
Genes (26): CCL11, CCL2, CCL27, CCL3, CCL4, CCL5, CCL7, CSF1, CSF3, CXCL12, CXCL9, HGF, IL10, IL13, IL17A, IL18, IL2, IL4, IL5, IL6, IL7, IL9, KITLG, MIF, TNFSF10, VEGFA
